Paper: PMC5743907
Gene lists read by software from the paper's tables and supplementary files (Rummagene). Names were converted to human gene symbols, whatever the organism studied; row order is not kept.

Column: fimmu-08-01868.nxml--Associated_genes
Caption: A strong association of gene variants involved in the complement pathway (CFH, CFB, C**3**)  Comparison of commonly associated gene variants in retinopathy of prematurity worldwideCFHrs800292 (A)rs379489 (A)rs395544 (A)CETPGP1BATBX5AGTR1rs427832 (G)IHHEPAS1
Genes (7): EPAS1, GP1BA, CETP, AGTR1, CFH, TBX5, IHH
